Paper: PMC12074640 (part 2 of 3)
Source: Rummagene, which extracts columns of genes from supplementary tables. Genes are given as human symbols even where the study used another organism, and not in the table's order.

Column: elife-101369-supp7.xlsx-TC_247_top-Unnamed_3
Genes (27): ANKRD49, ARAP1, ARHGEF17, ATG16L2, CABYR, FCHSD2, FOLR3, GAB2, GPC5, IL18BP, KCNE3, KDM2A, KLHL35, KLRF1, LRTOMT, MAP6, NADSYN1, NINJ2, NME8, PCF11, PRKCQ, RBM4, RNF169, TBC1D10C, TCIRG1, UCP2, UVRAG

Column: elife-101369-supp7.xlsx-TC_247_top-CG-neighbourhoods
Genes (31): ALG8, ANAPC15, C2CD3, CLNS1A, COA4, DDIAS, DHCR7, EED, FADD, HIKESHI, INPPL1, INTS4, LAMTOR1, LRFN4, MRPL21, MRPL48, MYO7A, NARS2, NDUFS8, NDUFV1, POLD3, PPP1CA, PPP6R3, PRAME, RPS3, RPS6KB2, SYCP2L, THAP12, TMEM126A, TMEM126B, WNT11

Column: elife-101369-supp7.xlsx-TC_247_top-Unnamed_9
Genes (20): ARAP1, ARRB1, ATG16L2, CABYR, FCHSD2, FOLR3, GAB2, IL18BP, KCNE3, KLRF1, LRTOMT, NINJ2, NME8, PAK1, PPME1, PRKCQ, SLCO4C1, TBC1D10C, TCIRG1, UCP2

Column: elife-101369-supp7.xlsx-TC_247_top-Unnamed_13
Genes (20): ALG8, ANAPC15, CLNS1A, COA4, DDIAS, DHCR7, EED, FADD, HIKESHI, LRFN4, MRPL21, MRPL48, NARS2, NDUFS8, NDUFV1, POLD3, PRAME, SYCP2L, TMEM126A, TMEM126B

Column: elife-101369-supp7.xlsx-TC_247_top-Unnamed_17
Genes (13): ARAP1, ARRB1, ATG16L2, FOLR3, IL18BP, KCNE3, KLRF1, NINJ2, NME8, PRKCQ, TBC1D10C, TCIRG1, UCP2

Column: elife-101369-supp7.xlsx-TC_247_top-Unnamed_23
Genes (17): ALG8, ANAPC15, CLNS1A, COA4, DDIAS, DHCR7, EED, HIKESHI, LRFN4, MRPL21, MRPL48, NARS2, NDUFS8, POLD3, PRAME, TMEM126A, TMEM126B

Column: elife-101369-supp7.xlsx-TC_247_top-Unnamed_29
Genes (23): ALG8, ANAPC15, CLNS1A, COA4, DDIAS, DIS3L2, EED, HIKESHI, INTS4, LTO1, MRPL21, MRPL48, NARS2, NDUFS8, PAAF1, POLD3, PPP6R3, PRAME, RPS3, SYCP2L, THAP12, TMEM126A, TMEM126B

Column: elife-101369-supp7.xlsx-TC_247_top-Unnamed_39
Genes (41): ALG8, ANAPC15, ANKRD49, ARHGEF17, C2CD3, CADM2, CLNS1A, COA4, DDIAS, DHCR7, DIS3L2, EED, EMSY, FADD, GPC5, HIKESHI, INTS4, LRFN4, LTO1, MAP6, MRPL21, MRPL48, MYO7A, NARS2, NDUFS8, NDUFV1, NPY2R, PAAF1, POLD3, PPP1CA, PPP6R3, PRAME, RNF169, RPS3, RPS6KB2, SYCP2L, TENM4, THAP12, TMEM126A, TMEM126B, UVRAG

Column: elife-101369-supp7.xlsx-TC_247_top-GO_-_molecular_function
Genes (35): ALG8, ANAPC15, ANKRD49, ARHGEF17, C2CD3, CADM2, CLNS1A, COA4, DDIAS, DIS3L2, EED, EMSY, GPC5, HIKESHI, INTS4, LTO1, MAP6, MRPL21, MRPL48, NARS2, NDUFS8, NDUFV1, NPY2R, PAAF1, PCF11, POLD3, PPP6R3, RBM4, RNF169, RPS3, SYCP2L, THAP12, TMEM126A, TMEM126B, UVRAG

Column: elife-101369-supp7.xlsx-TC_247_top-Hallmark
Genes (30): ACER3, ALG8, ANAPC15, CHKA, CLNS1A, COA4, DDIAS, DHCR7, EED, HIKESHI, INPPL1, INTS4, LRFN4, MRPL21, MRPL48, NARS2, NDUFS8, NDUFV1, PCF11, PHOX2A, POLD3, PPP1CA, PPP6R3, PRAME, RPS3, RPS6KB2, SYCP2L, THAP12, TMEM126A, TMEM126B

Column: elife-101369-supp7.xlsx-TC_247_top-Unnamed_47
Genes (16): ARAP1, FAM168A, FCHSD2, FOLR3, GDPD5, IL18BP, KCNE3, KLRF1, NINJ2, NME8, PICALM, RNF121, RSF1, SLCO4C1, TCIRG1, TMEM134

Column: elife-101369-supp7.xlsx-TC_247_top-Unnamed_51
Genes (18): AAMDC, ATG16L2, CAPN5, CTTN, FGFBP1, FOLR1, ME3, MYEOV, P2RY2, PRKCQ, RELT, SERPINH1, SSH3, STARD10, TBC1D10C, TSKU, UCP2, ZSCAN31

Column: elife-101369-supp7.xlsx-TC_247_top-Unnamed_55
Genes (15): ALG8, CLNS1A, COA4, DDIAS, DHCR7, EED, HIKESHI, MRPL21, MRPL48, NARS2, NDUFS8, PAAF1, POLD3, TMEM126A, TMEM126B

Column: elife-101369-supp7.xlsx-TC_247_top-Unnamed_61
Genes (43): ALG8, ANAPC15, ANKRD49, ARHGEF17, CADM2, CLNS1A, COA4, DDIAS, DHCR7, DNAJB13, EED, EMSY, FADD, FCHSD2, GPC5, HIKESHI, INTS4, KCNE3, KDM2A, LRTOMT, MAP6, MRPL21, MRPL48, NADSYN1, NARS2, NDUFS8, PAK1, PCF11, POLD3, PPP1CA, PPP6R3, RBM4, RNF169, RPS3, SLCO4C1, SOX15, SYCP2L, THAP12, TMEM126A, TMEM126B, TPBGL, UVRAG, WNT11

Column: elife-101369-supp7.xlsx-TC_247_top-Unnamed_67
Genes (23): ALG8, ANAPC15, CLNS1A, COA4, DDIAS, DIS3L2, EED, HIKESHI, LRFN4, MRPL21, MRPL48, NARS2, NDUFS8, NDUFV1, PAAF1, POLD3, PPP1CA, PRAME, RPS3, SYCP2L, THAP12, TMEM126A, TMEM126B

Column: elife-101369-supp7.xlsx-TC_247_top-Unnamed_69
Genes (22): ANKRD49, ARAP1, ARHGEF17, ATG16L2, CABYR, FCHSD2, FOLR3, GPC5, IL18BP, KCNE3, KLHL35, KLRF1, LRTOMT, MAP6, NADSYN1, NINJ2, NME8, PRKCQ, TBC1D10C, TCIRG1, UCP2, UVRAG

Column: elife-101369-supp7.xlsx-TC_247_top-Unnamed_75
Genes (16): ANKRD49, ARAP1, ARHGEF17, ATG16L2, FCHSD2, FOLR3, IL18BP, KCNE3, KLRF1, NINJ2, NME8, PRKCQ, TBC1D10C, TCIRG1, UCP2, UVRAG

Column: elife-101369-supp7.xlsx-TC_247_top-miRNA_targets
Genes (70): AAMDC, ACER3, AIP, ALG8, AQP11, ARHGEF17, ATG16L2, CABYR, CADM2, CAPN5, CLNS1A, COA4, CTTN, DHCR7, DIS3L2, DNAJB13, EMSY, FADD, FOLR1, GPC5, HIKESHI, KDM2A, KMT5B, LRP5, MAP6, MRPL21, MRPL48, MUC19, MYEOV, MYO7A, NARS2, NDUFS8, NDUFV1, NME8, NPY2R, PAAF1, PC, PCF11, PGM2L1, PHOX2A, PITPNM1, POLD3, PPFIA1, PPME1, PPP1CA, PPP6R3, PRSS21, RAD9A, RBM4, RELT, RNF121, RNF169, RPS6KB2, SERPINH1, SHANK2, SPCS2, SSH3, STARD10, TBC1D10C, TENM4, TMEM126A, TMEM126B, TMEM134, TMEM135, TPBGL, TSKU, UCP3, WNT11, XRRA1, ZSCAN31

Column: elife-101369-supp7.xlsx-TC_247_top-Unnamed_83
Genes (13): ALG8, CLNS1A, COA4, DHCR7, HIKESHI, MRPL21, MRPL48, NARS2, NDUFS8, PAAF1, POLD3, TMEM126A, TMEM126B

Column: elife-101369-supp7.xlsx-TC_247_top-Unnamed_87
Genes (15): AAMDC, ACER3, ATG16L2, FAM168A, PPFIA1, RELT, RNF121, RSF1, SERPINI2, SLC9C2, TBC1D10C, TMEM135, UCP2, UCP3, ZSCAN31

Column: elife-101369-supp7.xlsx-TC_247_top-REACTOME
Genes (28): ALG8, ANAPC15, CLNS1A, COA4, DDIAS, DHCR7, DIS3L2, EED, FADD, HIKESHI, INTS4, LRFN4, LTO1, MRPL21, MRPL48, NARS2, NDUFS8, NDUFV1, PAAF1, POLD3, PPP1CA, PRAME, RPS3, RPS6KB2, SYCP2L, THAP12, TMEM126A, TMEM126B

Column: elife-101369-supp7.xlsx-TC_247_top-Transcription_factor_targets
Genes (16): AAMDC, ATG16L2, CAPN5, CTTN, FOLR1, NME8, PC, RELT, SERPINH1, SHANK2, SSH3, STARD10, TBC1D10C, TSKU, UCP2, ZSCAN31

Column: elife-101369-supp7.xlsx-TC_247_top-Unnamed_97
Genes (19): AIP, ANKRD49, ARHGEF17, CADM2, GPC5, LRRC32, MAP6, NPY2R, PGM2L1, PITPNM1, PPP1CA, PRSS21, RAD9A, RPS3, RPS6KB2, SOX15, TENM4, THRSP, XRRA1

Column: elife-101369-supp7.xlsx-TC_247_top-Unnamed_99
Genes (28): ALG8, C2CD3, CLNS1A, COA4, DDIAS, DHCR7, DIS3L2, EED, FADD, HIKESHI, INTS4, MRPL21, MRPL48, MYO7A, NARS2, NDUFS8, NDUFV1, PAAF1, POLD3, PPP6R3, PRAME, RNF121, SYCP2L, THAP12, THRSP, TMEM126B, TMEM135, WNT11

Column: elife-101369-supp7.xlsx-TC_250_top-Unnamed_3
Genes (40): ABCA8, ACTA2, ACTG2, ADH1B, ALDH1A3, ANOS1, AOC3, CCN2, CLDN11, CNN1, COMP, CSRP1, DKK3, EFEMP1, ERRFI1, FABP4, FGF1, GATA6, HSD11B1, ID4, IGF1, INMT, LMOD1, MEDAG, MGP, MYH11, MYL9, MYLK, NALCN, PAMR1, PDLIM5, PLN, PTGIS, RARRES1, SFRP4, SYNPO2, TAGLN, TIMP3, TPM1, TPM2

Column: elife-101369-supp7.xlsx-TC_250_top-Unnamed_7
Genes (55): ABCA8, ACTA2, ACTG2, ACTN1, ADAM22, ADH1B, ALDH1A3, AMIGO2, ANOS1, AOC3, CCN2, CLDN11, CNN1, COMP, CSRP1, DCBLD1, DKK3, EFEMP1, ENPP1, ERRFI1, F3, FABP4, FBXO32, FGF1, GATA6, HAS3, HSD11B1, ID4, IGF1, INMT, LMOD1, MEDAG, MGP, MYH11, MYL9, MYLK, NALCN, NPNT, PAMR1, PDLIM5, PLN, PTGIS, RARRES1, SFRP4, SLC12A8, STMN2, SYNPO2, TAGLN, TAGLN3, TCEANC2, TGM2, THSD7B, TIMP3, TPM1, TPM2

Column: elife-101369-supp7.xlsx-TC_250_top-Unnamed_11
Genes (52): ABCA8, ACTA2, ACTG2, ADH1B, ALDH1A3, ANGPTL4, ANOS1, AOC3, CCN2, CLDN11, CNN1, COMP, CSRP1, DHRS3, DKK3, EFEMP1, ENPP1, ERRFI1, F3, FABP4, FBXO32, FGF1, GATA6, HSD11B1, ID4, IGF1, INMT, LMOD1, MEDAG, MGP, MYH11, MYL9, MYLK, NALCN, NEXN, PAMR1, PDK4, PDLIM5, PLN, PTGIS, RARRES1, SERPINE1, SFRP4, SLC12A8, STMN2, SYNPO2, TAGLN, TGM2, THSD7B, TIMP3, TPM1, TPM2

Column: elife-101369-supp7.xlsx-TC_250_top-Unnamed_15
Genes (55): ABCA8, ACTA2, ACTG2, ADH1B, ALDH1A3, AMIGO2, ANGPTL4, ANOS1, AOC3, CCN2, CLDN11, CNN1, COMP, CSRP1, DCBLD1, DHRS3, DKK3, EFEMP1, ENPP1, ERRFI1, F3, FABP4, FBXO32, FGF1, GATA6, HAS3, HSD11B1, ID4, IGF1, INMT, LMOD1, MEDAG, MGP, MYH11, MYL9, MYLK, NALCN, PAMR1, PDK4, PDLIM5, PLN, PTGIS, RARRES1, SERPINE1, SFRP4, SLC12A8, STMN2, SYNPO2, TAGLN, TCEANC2, TGM2, THSD7B, TIMP3, TPM1, TPM2

Column: elife-101369-supp7.xlsx-TC_250_top-Unnamed_19
Genes (54): ABCA8, ACTA2, ACTG2, ADH1B, ALDH1A3, ANGPTL4, ANOS1, AOC3, CCN2, CLDN11, CNN1, COMP, CSRP1, DCBLD1, DHRS3, DKK3, EFEMP1, ENPP1, ERRFI1, F3, FABP4, FBXO32, FGF1, GATA6, HSD11B1, ID4, IGF1, INMT, LMOD1, MEDAG, MGP, MYH11, MYL9, MYLK, NALCN, NPNT, PAMR1, PDK4, PDLIM5, PLN, PTGIS, RARRES1, SERPINE1, SFRP4, SLC12A8, STMN2, SYNPO2, TAGLN, TCEANC2, TGM2, THSD7B, TIMP3, TPM1, TPM2

Column: elife-101369-supp7.xlsx-TC_250_top-GO_-_cellular_component
Genes (55): ABCA8, ACTA2, ACTG2, ADAM22, ADH1B, ALDH1A3, ANGPTL4, ANOS1, AOC3, CCN2, CLDN11, CNN1, COMP, CSRP1, DHRS3, DKK3, EFEMP1, ENPP1, ERRFI1, F3, FABP4, FBXO32, FGF1, GATA6, HSD11B1, ID4, IGF1, INMT, LMOD1, MEDAG, MGP, MYH11, MYL9, MYLK, NALCN, NPNT, NPY, PAMR1, PDK4, PDLIM5, PLN, PTGIS, RARRES1, SERPINE1, SFRP4, SLC12A8, SLC45A1, STMN2, SYNPO2, TAGLN, TAGLN3, TGM2, TIMP3, TPM1, TPM2

Column: elife-101369-supp7.xlsx-TC_250_top-GO_-_molecular_function
Genes (50): ABCA8, ACTA2, ACTG2, ADH1B, ALDH1A3, ANGPTL4, ANOS1, AOC3, CCN2, CLDN11, CNN1, COMP, CSRP1, DHRS3, DKK3, EFEMP1, ENPP1, ERRFI1, F3, FABP4, FBXO32, FGF1, GATA6, HSD11B1, ID4, IGF1, INMT, LMOD1, MEDAG, MGP, MYH11, MYL9, MYLK, NALCN, PAMR1, PDK4, PDLIM5, PLN, PTGIS, RARRES1, SERPINE1, SFRP4, SLC12A8, STMN2, SYNPO2, TAGLN, TGM2, TIMP3, TPM1, TPM2

Column: elife-101369-supp7.xlsx-TC_250_top-Unnamed_27
Genes (55): ABCA8, ACTA2, ACTG2, ADH1B, ALDH1A3, AMIGO2, ANGPTL4, ANOS1, AOC3, CCN2, CLDN11, CNN1, COMP, CSRP1, DHRS3, DKK3, EFEMP1, ENPP1, ERRFI1, F3, FABP4, FBXO32, FGF1, GATA6, HSD11B1, ID4, IGF1, IGFL2, INMT, KIAA1210, LMOD1, MEDAG, MGP, MYH11, MYL9, MYLK, NALCN, NEXN, PAMR1, PDK4, PDLIM5, PLN, PTGIS, RARRES1, SERPINE1, SFRP4, SLC12A8, STMN2, SYNPO2, TAGLN, TCEANC2, TGM2, TIMP3, TPM1, TPM2

Column: elife-101369-supp7.xlsx-TC_250_top-Human_phenotype_ontology
Genes (53): ABCA8, ACTA2, ACTG2, ADH1B, ALDH1A3, ANGPTL4, ANOS1, AOC3, CCN2, CLDN11, CNN1, COMP, CSRP1, DCBLD1, DHRS3, DKK3, EFEMP1, ENPP1, ERRFI1, F3, FABP4, FBXO32, FGF1, GATA6, HSD11B1, ID4, IGF1, INMT, LMOD1, MEDAG, MGP, MYH11, MYL9, MYLK, NALCN, NEXN, NPNT, PAMR1, PDLIM5, PLN, PTGIS, RARRES1, SERPINE1, SFRP4, SLC12A8, STMN2, SYNPO2, TAGLN, TGM2, THSD7B, TIMP3, TPM1, TPM2

Column: elife-101369-supp7.xlsx-TC_250_top-Unnamed_33
Genes (50): ABCA8, ACTA2, ACTG2, ADH1B, ALDH1A3, ANOS1, AOC3, CCN2, CLDN11, CNN1, COMP, CSRP1, DCBLD1, DHRS3, DKK3, EFEMP1, ENPP1, ERRFI1, F3, FABP4, FGF1, GATA6, HAS3, HSD11B1, ID4, IGF1, INMT, LMOD1, MEDAG, MGP, MYH11, MYL9, MYLK, NALCN, NPNT, PAMR1, PDK4, PDLIM5, PLN, PTGIS, RARRES1, SFRP4, SLC12A8, STMN2, SYNPO2, TAGLN, TCEANC2, TIMP3, TPM1, TPM2

Column: elife-101369-supp7.xlsx-TC_250_top-Unnamed_39
Genes (52): ABCA8, ACTA2, ACTG2, ADH1B, ALDH1A3, ANGPTL4, ANOS1, AOC3, CCN2, CLDN11, CNN1, COMP, CSRP1, DCBLD1, DHRS3, DKK3, EFEMP1, ENPP1, ERRFI1, F3, FABP4, FBXO32, FGF1, GATA6, HAS3, HSD11B1, ID4, IGF1, INMT, LMOD1, MEDAG, MGP, MYH11, MYL9, MYLK, NALCN, PAMR1, PDK4, PDLIM5, PLN, PTGIS, RARRES1, SERPINE1, SFRP4, SLC12A8, STMN2, SYNPO2, TAGLN, TGM2, TIMP3, TPM1, TPM2

Column: elife-101369-supp7.xlsx-TC_250_top-Mammalian_phenotypes
Genes (56): ABCA8, ACTA2, ACTG2, ADH1B, ALDH1A3, ANGPTL4, ANOS1, AOC3, CCN2, CLDN11, CNN1, COMP, CSRP1, DCBLD1, DHRS3, DKK3, EFEMP1, ENPP1, ERRFI1, F3, FABP4, FBXO32, FGF1, GATA6, HAS3, HSD11B1, ID4, IGF1, INMT, LMOD1, MEDAG, MGP, MYH11, MYL9, MYLK, NALCN, NEXN, NPNT, PAMR1, PDK4, PDLIM5, PLN, PTGIS, RARRES1, SERPINE1, SFRP4, SLC12A8, STMN2, SYNPO2, TAGLN, TCEANC2, TGM2, THSD7B, TIMP3, TPM1, TPM2

Column: elife-101369-supp7.xlsx-TC_250_top-miRNA_targets
Genes (56): ABCA8, ACTA2, ACTG2, ADAM22, ADH1B, ALDH1A3, ANOS1, AOC3, CCN2, CLDN11, CNN1, COMP, CSRP1, DCBLD1, DHRS3, DKK3, EFEMP1, ENPP1, ERRFI1, F3, FABP4, FBXO32, FGF1, GATA6, HAS3, HSD11B1, ID4, IGF1, INMT, LMOD1, MCEMP1, MGP, MYH11, MYL9, MYLK, NALCN, NEXN, PAMR1, PDLIM5, PLN, PTGIS, RARRES1, RNASE2, SERPINE1, SFRP4, SLC12A8, STMN2, SYNPO2, TAGLN, TAGLN3, TCEANC2, TGM2, THSD7B, TIMP3, TPM1, TPM2

Column: elife-101369-supp7.xlsx-TC_250_top-Oncogenic_signatures
Genes (59): ABCA8, ACTA2, ACTG2, ADH1B, ALDH1A3, ANGPTL4, ANOS1, AOC3, CAVIN2, CCN2, CD36, CLDN11, CNN1, COMP, CSRP1, DCBLD1, DHRS3, DKK3, EFEMP1, ENPP1, ERRFI1, F3, FABP4, FBXO32, FGF1, GATA6, HAS3, HOPX, HSD11B1, ID4, IGF1, INMT, IRAG1, LBH, LMOD1, MEDAG, MGP, MYH11, MYL9, MYLK, NALCN, PAMR1, PDK4, PDLIM5, PLN, PTGIS, RARRES1, RBP7, SERPINE1, SFRP4, SLC12A8, STMN2, SYNPO2, TAGLN, TCEANC2, TGM2, TIMP3, TPM1, TPM2

Column: elife-101369-supp7.xlsx-TC_250_top-REACTOME
Genes (42): ABCA8, ACTA2, ACTG2, ADH1B, ALDH1A3, ANOS1, AOC3, CCN2, CLDN11, CNN1, COMP, CSRP1, DKK3, EFEMP1, ENPP1, ERRFI1, F3, FABP4, GATA6, HSD11B1, ID4, IGF1, INMT, LMOD1, MEDAG, MGP, MYH11, MYL9, MYLK, NALCN, PAMR1, PDK4, PDLIM5, PLN, PTGIS, RARRES1, SFRP4, SYNPO2, TAGLN, TIMP3, TPM1, TPM2

Column: elife-101369-supp7.xlsx-TC_250_top-Transcription_factor_targets
Genes (60): ABCA8, ACTA2, ACTG2, ADAM22, ADH1B, ALDH1A3, ANGPTL4, ANOS1, AOC3, CAVIN2, CCN2, CLDN11, CNN1, COMP, CSRP1, DKK3, EFEMP1, ENPP1, ERRFI1, F3, FABP4, FBXO32, FGF1, GATA6, HOPX, HSD11B1, ID4, IGF1, INMT, IRAG1, KIAA1210, LBH, LMOD1, MEDAG, MGP, MYH11, MYL9, MYLK, NALCN, NEXN, PAMR1, PDK4, PDLIM5, PLN, PRSS21, PTGIS, RARRES1, RBP7, SERPINE1, SFRP4, SLC45A1, STMN2, SYNPO2, TAGLN, TAGLN3, TCEANC2, THSD7B, TIMP3, TPM1, TPM2

Column: elife-101369-supp7.xlsx-TC_76_top-Biocarta
Genes (9): ACO1, KANK1, LURAP1L, MPDZ, MYORG, NGEF, SLC1A1, TUSC1, UNC13B

Column: elife-101369-supp7.xlsx-TC_76_top-Unnamed_5
Genes (16): ANKRD18A, APTX, ARHGEF39, CDKN2A, FANCG, HAUS6, MELK, NDUFB6, POLR1E, PUM3, RPS6, SIGMAR1, STOML2, TOMM5, UBAP2, ZNG1E

Column: elife-101369-supp7.xlsx-TC_76_top-Unnamed_9
Genes (16): ACER2, ACO1, CHMP5, ERMP1, KANK1, KLHL9, LURAP1L, MPDZ, MYORG, NGEF, PLPP6, SLC1A1, TJP2, TPM2, TUSC1, UNC13B

Column: elife-101369-supp7.xlsx-TC_76_top-Unnamed_11
Genes (42): ABHD17B, ANKRD18A, APTX, ARHGEF39, ATOSB, CA4, CA9, CDKN2A, CLTA, DCTN3, DNAJA1, FANCG, HAUS6, IL11RA, KDM4C, MELK, MTAP, NDUFB6, NFX1, NOL6, PIGO, PLGRKT, POLR1E, PSIP1, PUM3, RANBP6, RCL1, RIC1, RPP25L, RPS6, SIGMAR1, SMU1, STOML2, TOMM5, TOPORS, TRMT10B, TTC39B, UBAP2, UHRF2, ZBTB5, ZCCHC7, ZNG1E

Column: elife-101369-supp7.xlsx-TC_76_top-Unnamed_15
Genes (23): ANKRD18A, APTX, ARHGEF39, CA4, CAAP1, CDKN2A, CLTA, DNAJA1, FANCG, FOCAD, HAUS6, MELK, MTAP, NDUFB6, NOL6, PLAA, POLR1E, PUM3, SIGMAR1, STOML2, TOMM5, UBAP2, ZNG1E

Column: elife-101369-supp7.xlsx-TC_76_top-Unnamed_17
Genes (14): ACER2, CCIN, CDC37L1, CHMP5, DCAF10, DENND4C, DMAC1, ERMP1, GNE, IFT74, KLHL9, PHOX2A, PLPP6, ZDHHC21

Column: elife-101369-supp7.xlsx-TC_76_top-Unnamed_23
Genes (22): ANKRD18A, APTX, ARHGEF39, CA4, CAAP1, CCDC171, CDKN2A, CLTA, FANCG, FOCAD, HAUS6, MELK, NDUFB6, NOL6, PLAA, POLR1E, PUM3, SIGMAR1, STOML2, TOMM5, UBAP2, ZNG1E

Column: elife-101369-supp7.xlsx-TC_76_top-Unnamed_27
Genes (25): ANKRD18A, APTX, ARHGEF39, CAAP1, CDKN2A, FANCG, FOCAD, HAUS6, MELK, MTAP, NDUFB6, NOL6, PLAA, POLR1E, PSIP1, PUM3, RCL1, RPS6, SIGMAR1, STOML2, TOMM5, TOPORS, UBAP2, ZCCHC7, ZNG1E

Column: elife-101369-supp7.xlsx-TC_76_top-Unnamed_31
Genes (43): ABHD17B, ANKRD18A, APTX, ARHGEF39, ATOSB, CA4, CA9, CAAP1, CCDC171, CDKN2A, CLTA, EXOSC3, FANCG, FOCAD, GRHPR, HAUS6, HINT2, KDM4C, MELK, MLLT3, MTAP, NDUFB6, NFX1, NOL6, NUDT2, PLAA, PLGRKT, POLR1E, PSIP1, PUM3, RANBP6, RCL1, RPS6, SIGMAR1, STOML2, TOMM5, TOPORS, TRMT10B, UBAP2, UHRF2, ZBTB5, ZCCHC7, ZNG1E

Column: elife-101369-supp7.xlsx-TC_76_top-Unnamed_37
Genes (23): ANKRD18A, APTX, ARHGEF39, CAAP1, CLTA, FANCG, FOCAD, HAUS6, MELK, MTAP, NDUFB6, NOL6, NUDT2, PLAA, POLR1E, PUM3, RCL1, RPS6, SIGMAR1, STOML2, TOMM5, UBAP2, ZNG1E

Column: elife-101369-supp7.xlsx-TC_76_top-Unnamed_41
Genes (50): ACER2, ALDH1B1, ANKRD18A, APTX, ARHGEF39, ATOSB, BRD10, CA4, CAAP1, CDC37L1, CDKN2A, CHMP5, CLTA, CREB3, DCAF10, DMAC1, DNAJA1, ERMP1, FANCG, FOCAD, GNE, HAUS6, IFT74, IL11RA, KLHL9, MELK, MLLT3, NDUFB6, NOL6, PLAA, PLGRKT, PLPP6, POLR1E, PSIP1, PTAR1, PUM3, RCL1, RPS6, RRAGA, SIGMAR1, SNAPC3, STOML2, TOMM5, TOPORS, UBAP2, VCP, ZBTB5, ZCCHC7, ZDHHC21, ZNG1E

Column: elife-101369-supp7.xlsx-TC_76_top-Unnamed_43
Genes (17): ACO1, CA9, CCDC171, DNAJB5, HRCT1, KDM4C, MYORG, NGEF, RIC1, RUSC2, SLC1A1, SMU1, TJP2, TPM2, TRMT10B, UHRF2, UNC13B

Column: elife-101369-supp7.xlsx-TC_76_top-Unnamed_47
Genes (16): ALDH1B1, APTX, ARHGEF39, CLTA, FANCG, FOCAD, HAUS6, MELK, MTAP, NDUFB6, POLR1E, PUM3, SIGMAR1, STOML2, TOMM5, UBAP2

Column: elife-101369-supp7.xlsx-TC_76_top-Immunological_signatures
Genes (72): ACER2, ACO1, ALDH1B1, ANKRD18A, APTX, ARHGEF39, B4GALT1, BRD10, CA4, CA9, CDC37L1, CDKN2A, CHMP5, CLTA, DCAF10, DMAC1, DNAJB5, ENHO, ERMP1, FANCG, FBXO10, FOCAD, FRMPD1, GLIPR2, GNE, GRHPR, HACD4, HAUS6, IFT74, IL11RA, JAK2, KANK1, KDM4C, KLHL9, LOC730098, LURAP1L, MELK, MOK, MPDZ, NDUFB6, NFX1, NGEF, NOL6, NUDT2, PIGO, PLPP6, POLR1E, PUM3, RCL1, RIC1, RIGI, RNF38, RPP25L, RRAGA, RUSC2, SHB, SIGMAR1, SLC1A1, SMU1, STOML2, TJP2, TLN1, TOMM5, TPM2, TRMT10B, TUSC1, UBAP1, UBAP2, UHRF2, UNC13B, ZCCHC7, ZNG1E

Column: elife-101369-supp7.xlsx-TC_76_top-Unnamed_57
Genes (26): ALDH1B1, ANKRD18A, APTX, ARHGEF39, CAAP1, CDKN2A, DNAJA1, FANCG, FOCAD, HAUS6, HINT2, MELK, MTAP, NDUFB6, NOL6, PLAA, POLR1E, PUM3, RCL1, SIGMAR1, STOML2, TOMM5, TOPORS, UBAP2, ZBTB5, ZNG1E

Column: elife-101369-supp7.xlsx-TC_76_top-Mammalian_phenotypes
Genes (12): ACO1, KANK1, LURAP1L, MPDZ, MYORG, NGEF, NPR2, SLC1A1, TMEM8B, TPM2, TUSC1, UNC13B

Column: elife-101369-supp7.xlsx-TC_76_top-miRNA_targets
Genes (61): ABHD17B, ACO1, AK3, ALDH1B1, APTX, BRD10, CA9, CCIN, CDC37L1, CLTA, CREB3, DCAF10, DCAF12, DCTN3, DENND4C, ENHO, ERMP1, FOCAD, FRMPD1, GRHPR, HINT2, IL11RA, KANK1, LOC730098, LURAP1L, MOK, MTAP, MYORG, NDUFB6, NGEF, NUDT2, PHOX2A, PIGO, PLGRKT, PLPP6, POLR1E, PSIP1, PTAR1, PUM3, RANBP6, RCL1, RFX3, RNF38, RPP25L, RRAGA, SHB, SIGMAR1, SLC1A1, SLC25A51, SNAPC3, STOML2, TJP2, TOMM5, TOPORS, TRMT10B, TUSC1, UBAP2, UNC13B, VCP, ZCCHC7, ZDHHC21

Column: elife-101369-supp7.xlsx-TC_76_top-Oncogenic_signatures
Genes (51): ACER2, ACO1, ALDH1B1, ANKRD18A, APTX, ARHGEF39, CA4, CAAP1, CCDC171, CDC37L1, CDKN2A, CHMP5, CLTA, CREB3, DCAF10, DMAC1, DNAJA1, ERMP1, FANCG, FOCAD, GNE, GRHPR, HAUS6, IFT74, KANK1, KLHL9, LURAP1L, MELK, MLLT3, MPDZ, MTAP, MYORG, NDUFB6, NGEF, NOL6, PLAA, PLGRKT, PLPP6, POLR1E, PUM3, RRAGA, SIGMAR1, SLC1A1, STOML2, TJP2, TOMM5, TUSC1, UBAP2, UNC13B, ZDHHC21, ZNG1E

Column: elife-101369-supp7.xlsx-TC_76_top-Unnamed_67
Genes (30): ANKRD18A, APTX, ARHGEF39, ATOSB, CA4, CAAP1, CDKN2A, DNAJA1, EXOSC3, FANCG, HAUS6, MELK, MTAP, NDUFB6, NOL6, NUDT2, POLR1E, PSIP1, PUM3, RCL1, RPS6, SIGMAR1, SLC25A51, STOML2, TOMM5, TOPORS, UBAP2, ZBTB5, ZCCHC7, ZNG1E

Column: elife-101369-supp7.xlsx-TC_76_top-Transcription_factor_targets
Genes (14): ACO1, AK3, KANK1, LURAP1L, MPDZ, MYORG, NGEF, NPR2, SLC1A1, TJP2, TMEM8B, TPM2, TUSC1, UNC13B

Column: elife-101369-supp7.xlsx-TC_76_top-Unnamed_71
Genes (42): ALDH1B1, ANKRD18A, APTX, ARHGEF39, ATOSB, BRD10, CA4, CAAP1, CDKN2A, CHMP5, CLTA, ERMP1, FANCG, FOCAD, GNE, GRHPR, HAUS6, HINT2, IL11RA, MELK, MLLT3, MTAP, NDUFB6, NOL6, NUDT2, PLAA, PLGRKT, PLPP6, POLR1E, PSIP1, PUM3, RCL1, RPS6, SIGMAR1, STOML2, TOMM5, TOPORS, UBAP2, VCP, ZBTB5, ZCCHC7, ZNG1E

Column: elife-101369-supp7.xlsx-TC_146_top-Biocarta
Genes (17): ADGRV1, AQP4, ASXL3, CA10, COL9A1, EPHA6, GAL3ST3, HS3ST5, KCNIP4, LRRC4C, MT3, NR2E1, PLPPR1, PPP1R1A, SMPX, SULT1C4, SYNDIG1

Column: elife-101369-supp7.xlsx-TC_146_top-CG-neighbourhoods
Genes (61): ADGRV1, AQP4, ARHGAP28, ASXL3, BMP7, CA10, CDH12, CDKL2, CHST9, CROT, DDIT4L, DKK2, FAM107A, FAM50B, FGF11, FOXG1, FSTL5, GABRB3, GPC4, GRIA4, HTR2C, IRF6, IRS4, KCNIP4, KLHL41, LIPG, LRRC4C, MPPED2, MT3, MTMR7, NAP1L2, NEFL, NIPAL1, NLGN1, NOL4, NR2E1, PAK5, PCDH8, PCDH9, PDE11A, PKIA, PLA2R1, PLPPR1, PPP1R1A, PRR16, PRSS12, RASSF10, RIMS1, SCNN1G, SDR16C5, SLCO5A1, SMPX, SOX11, SPESP1, SULT1C4, SYNDIG1, TAFA4, TF, TMEM200C, TTLL11, ZIC1

Column: elife-101369-supp7.xlsx-TC_146_top-Unnamed_23
Genes (23): ADGRV1, AQP4, ARHGAP28, ASXL3, CROT, DDIT4L, DKK2, FAM107A, GPC4, GRIA4, KCNIP4, LRRC4C, NEFL, PCDH9, PLPPR1, PPP1R1A, PRR16, SPESP1, SULT1C4, SYNDIG1, TF, TMEM200C, TTLL11

Column: elife-101369-supp7.xlsx-TC_146_top-Unnamed_33
Genes (19): AQP4, ARHGAP28, ASXL3, CROT, DDIT4L, DKK2, FAM107A, GPC4, GRIA4, KCNIP4, LRRC4C, NEFL, PPP1R1A, PRR16, SPESP1, SULT1C4, SYNDIG1, TF, TMEM200C

Column: elife-101369-supp7.xlsx-TC_146_top-Unnamed_39
Genes (57): ADGRV1, ANXA2R, AQP4, ARHGAP28, ASXL3, CA10, CDH12, CDKL2, CRLF1, CST1, DDIT4L, DKK2, EPHA6, FAM107A, FGF11, FOXG1, FSTL5, GABRB3, GPC4, GRIA4, HTR2C, ICAM4, IRF6, IRS4, KCNIP4, KLHL41, LIPG, LRRC4C, MPPED2, MT3, NEFL, NLGN1, NOL4, PAK5, PCDH8, PCDH9, PLA2R1, PLPPR1, PPP1R1A, PRR16, PRSS12, RAB33A, RASSF10, RIMS1, SCNN1G, SDR16C5, SLC22A16, SOX11, STAG3, STAP1, SULT1C4, SYNDIG1, TENM3, TF, TGFB2, TMEM200C, TTLL11

Column: elife-101369-supp7.xlsx-TC_146_top-Unnamed_43
Genes (42): ADGRV1, AQP4, ASXL3, BMP7, CA10, CACNA2D2, CDH12, CDKL2, CRLF1, DDIT4L, EPHA6, FAM107A, FGF11, FOXG1, FSTL5, GABRB3, GRIA4, HTR2C, IRS4, KCNIP4, KLHL41, LRRC4C, MPPED2, MT3, NEFL, NLGN1, NOL4, NR2E1, PAK5, PCDH8, PCDH9, PDE11A, PLPPR1, PPP1R1A, RIMS1, SOX11, SULT1C4, SYNDIG1, TAFA4, TF, TMEM200C, TTLL11

Column: elife-101369-supp7.xlsx-TC_146_top-Unnamed_45
Genes (16): ANXA2R, ARHGAP28, CROT, DKK2, GPC4, ICAM4, IRF6, PLA2R1, PRR16, RAB33A, RASSF10, SCNN1G, SDR16C5, SPESP1, STAG3, STAP1

Column: elife-101369-supp7.xlsx-TC_146_top-GO_-_molecular_function
Genes (50): ADGRV1, AJAP1, AMIGO3, ANKRD33, AQP4, ASXL3, BMP3, BPIFB4, CA10, CHIA, CLDN9, COL9A1, DMRTB1, EPHA6, FAM107A, FAM217A, FAM9C, FATE1, FGF17, GAL3ST3, GRIA4, HOXD13, HS3ST5, IRS4, KCNIP4, KCNK9, LRRC4C, MAGEA10, MT3, MYF5, NEFL, NOL4, NPFFR2, NR2E1, OR3A1, PAK5, PCDH8, PCDH9, PLPPR1, PPP1R1A, PRSS1, RIMS1, SH2D4B, SOX14, SULT1C4, SYNDIG1, TAFA4, TF, TTLL11, UCP1

Column: elife-101369-supp7.xlsx-TC_146_top-Hallmark
Genes (118): AMIGO3, ANKRD33, ANXA2R, APCDD1L, AQP4, ARHGAP28, ASXL3, BAGE, BMP3, BPIFB4, CA10, CACNA2D2, CDH12, CDKL2, CEBPA, CHIA, CHST9, CLDN9, COL9A1, CRLF1, CST1, DDIT4L, DHDH, DKK2, DMRT1, DMRTB1, DYSF, EPHA6, ERMN, ERVMER34-1, FAM107A, FAM217A, FAM50B, FAM9C, FARSA, FATE1, FGF11, FGF17, FOXG1, FSTL5, GABRB3, GPC4, GPR55, GRIA4, HBD, HORMAD1, HOXD13, HS3ST5, HTR2C, ICAM4, IRF6, IRS4, KCNIP4, KCNK9, KHDC1L, LETM2, LHPP, LIPG, LRRC4C, LRRN3, MAGEA10, MATN4, MBP, MPPED2, MT3, MTMR7, NEFL, NIPAL1, NLGN1, NOL4, NPFFR2, NR2E1, OLFM4, OR3A1, OR4N4, PAK5, PCDH8, PCDH9, PDE11A, PLA2R1, PLAC1, PLCL2, PLPPR1, PPP1R1A, PRR16, PRSS12, RAB33A, RASSF10, RBMX, RIMS1, RPL27A, RUBCN, SCNN1G, SDR16C5, SH2D4B, SIX3, SLC22A16, SLC35D2, SLC8A1, SMPX, SOX11, SOX14, STAG3, STAP1, SULT1C4, SYCE2, SYNDIG1, TAFA1, TAFA4, TENM3, TEX15, TF, TGFB2, TKTL1, TMEM171, TMEM200C, TTLL11, UCP1

Column: elife-101369-supp7.xlsx-TC_146_top-Unnamed_55
Genes (38): ANXA2R, ARHGAP28, CDH12, CPS1, CST1, DDIT4L, DKK2, FOXG1, FSTL5, GPC4, GPR55, GRIA4, HBD, HTR2C, ICAM4, IRS4, KCNIP4, KLHL41, MTCL1, NEFL, NLGN1, PAK5, PCDH8, PLA2R1, PPBP, PRR16, PRSS12, RAB33A, SLC22A16, SOX11, STAG3, STAP1, SYNDIG1, TENM3, TGFB2, TKTL1, TMEM200C, ZIC1

Column: elife-101369-supp7.xlsx-TC_146_top-Unnamed_59
Genes (83): ADGRV1, AJAP1, AMIGO3, ANKRD33, APCDD1L, AQP4, ARHGAP28, ASXL3, BMP3, BMP7, BPIFB4, CA10, CALML4, CARD18, CDH12, CEBPA, CHIA, CLDN9, COL9A1, CROT, DHDH, DKK2, DMRT1, DMRTB1, EPHA6, FAM107A, FAM217A, FAM50B, FAM9C, FATE1, FGF17, FSTL5, GAL3ST3, GPC4, GRIA4, HOXD13, HS3ST5, HTR2C, IRF6, IRS4, KCNIP4, KCNK9, KHDC1L, LIPG, LRRC4C, MAGEA10, MATN4, MT3, MTMR7, MYF5, NIPAL1, NPFFR2, NR2E1, OLFM4, OR3A1, OR4N4, PABIR3, PLAC1, PLPPR1, PPP1R1A, PRR16, PRSS1, PRSS12, RASSF10, RIMS1, RNF175, SCNN1G, SDR16C5, SH2D4B, SIGLEC6, SLC8A1, SMPX, SOX14, SPESP1, SULT1C4, SULT1E1, SYNDIG1, TAFA4, TGFB2, TMEM171, TTLL11, UCP1, VCX2
